Gene lists read by software from the paper's tables and supplementary files (Rummagene). Names were converted to human gene symbols, whatever the organism studied; row order is not kept.

Genes (440): GRP HMGB3 TNNC1 TPPP3 MGST2 AK1 CH25H CD151 GPM6B PRDX1 COTL1 DNAH12 RBP1 TFF1 SERPINB3 ANXA2 UPK3B IL37 CENPW CPE NPDC1 ARHGEF26 APOD PARP14 DIRAS3 FABP5 PLCB2 SH2D7 IER3 TMPRSS11E CA7 SFTPA1 IL33 KRT19 ZFP36L2 SERPINB4 TAGAP CCDC78 TTN PDPN FYB1 C3 TMEM176B CD14 TAPBP COL4A2 NIBAN1 C12orf75 DBI LCN2 CGA HTR3C POU2AF2 HES6 CTSC IL17RB TAS1R3 HLA-DPB1 HSD17B13 PKD2L1 PLCG2 CDK14 TREH TMOD3 CCDC170 PSENEN WIF1 DNAJC12 TSPAN1 STAP1 CDH17 H1-2 CST6 MUC21 TAGLN PPP1R17 ECRG4 HSD17B11 VMO1 DDIT4 CETN2 FHL2 PAPSS2 BSND RET HHIP WFDC2 DPYSL3 SNTN CD300LF ROPN1L SCG2 SOX4 MID1IP1 BMX ENO2 ALDH3A1 PRSS23 DMBT1 A1BG SCGB1A1 CEACAM6 MORN2 SFTPA2 CFAP90 SCEL CLDN18 ESPN NPC2 TUBA1A ALDH1A1 GLUL CTSB MT2A CCN1 FOXI1 MRPS25 ANXA3 ATP6V1B1 KIT BIRC3 ZMYND10 FGGY ANOS1 C1orf116 MT1X MYBPC1 SMIM24 RSPH1 EGR1 PFN2 TMEM61 CP FASN MT1E CAPS ZFP36L1 RPRM TUBB4B STMN1 AQP4 C4BPA LRRIQ1 DRAM1 QPCT WDR54 SPIB CHI3L2 IFITM1 ISYNA1 CSF3R MDK FOXJ1 CHGB EFHC1 CYP2A6 TP63 FMO2 MYL9 ALOX5 PDE1C CIBAR2 C19orf33 MACROD2 PCP4 FGG GAS6 SPMIP6 RASGRF1 SCGB3A1 PTGS2 PGC MFSD2A POSTN MSLN BPIFA2 FXYD2 DNAAF1 CPLX2 MELTF PIERCE1 SERPING1 ASCL2 AKAP13 DDC SERPINF1 NRP2 A2M HYDIN CALCA ITGA2 MALL CLCNKB SUSD2 SPMIP8 LTF DIO2 SAA1 SCGB3A2 APOC2 SLC44A4 PHGR1 RAC2 HNMT NCOA7 ADH1C CRIP1 PTGER3 CDHR3 SLC39A8 C2 SAA2 SLC19A1 DMRT2 CPN1 ABCA3 CLIC3 TIMP3 MMP7 MUC5B TCIM FMO5 ELAPOR1 HES4 CD24 SEMA3B RAB11FIP1 PCSK2 CALHM3 INHBA FOLR1 IRAG2 LYZ SFN RTKN2 CD55 ASCL1 CCDC146 CRACR2B RARRES1 OGDHL ASCL3 C11orf96 CCL20 ATP6V0A4 TSPAN8 ERP27 PTGS1 CEL CFAP157 CLIC6 CAPSL CIMAP1B SH2D6 ALOX15B IL32 SYP SPOCK2 LAMP3 AGER MUC4 TRPM5 IFI27 BEX1 GNG13 S100A4 HTR3E NEDD4L LMO7 CIMIP1 IFT57 SFTPC AVIL GDF15 CIMAP3 CAV1 UCHL1 CLIC5 HOATZ IGFBP3 ALOX5AP CLXN DYNLL1 HPGDS SFTPB FXYD6 MAP1B SCGN PEBP4 CLU WNT5A SFTPD IGFBP6 IGFBP2 AQP5 IGF1 NNMT CIT LGALS7B NTM KLK11 ANK2 GPRC5A XAGE2 RNF213 PCSK1N ADGRG6 MB CXCL8 DYNLRB2 CLDN1 VIM EGR4 DRC3 TACSTD2 SLC35D3 SPARC ATP2A3 HBEGF CFAP43 NCAM1 NCALD CRTAC1 NOD1 KRT6A KRT5 MSMB LRRC36 SUCNR1 IGFBP7 TMEM190 ETV5 BPIFB1 TMEM45A SLC22A3 GFRA3 RGCC TP73 TM4SF5 SCG5 S100A2 CFAP144 KLK10 PLA2G1B TMEM176A CAV2 AGR3 RGS13 PKIB DST MRPL14 DLK2 ADIRF HCK SYT4 CCN2 FCGR2A KRT15 PCYOX1 CTSH WFS1 DUSP4 MS4A8 CAVIN2 AQP3 TNS4 MGP TUBB CFAP276 AOC1 ATP8A1 TMC5 SCNN1B ATP6V1G3 LPCAT1 TSPAN13 CNMD VEGFA FAT1 GSTA1 DAPK1 SLC1A5 CXCL2 PLAAT4 CA2 AHNAK ITM2C SLC60A1 KRT17 GRHL1 AKR1C1 PERP SCG3 CACNA2D2 ITIH5 CHGA MS4A15 PROX1 PSME1 GNAT3 NCKAP5 CTSE TFF3 MUC1 CLDN4 PIK3CG ELF3 SYT1 TFF2 CDA RP1 CYP2F1 TUBB2B CYP4B1 CXCL1 S100P ANKRD1 CAVIN1 LRRK2 UBD LRRC46 BCAM CHAD CD47 GRAMD2B F3 KRT7 ALPL SCD PIGR EPS8L3 TPH1 KCNMA1 NAPSA CHST9 ATP6V1C2 CFLAR EMP2 HEPACAM2 GGTLC1
Column: 41586_2024_7113_MOESM4_ESM.xlsx-Table_3-Unnamed_1

Genes (50): ZFP36L2 DUOXA2 MUCL3 RGS5 CLTB FABP1 TFF2 C6orf15 LPCAT4 C12orf75 CYP3A5 ITM2C PRSS3 CYSTM1 CLDN4 HSD17B2 CD24 REG4 S100P MUC3A LYZ S100A4 LGALS4 PRSS2 C19orf33 TESC MYL12B FXYD3 LCN2 CLDN18 MUC5AC GCNT3 CTSE KRT8 AGR2 TSPAN1 TSPAN8 ANXA10 KRT19 TFF3 ITLN1 HSPA1B CEACAM5 GPX2 HSPA1A PHGR1 PLAT TFF1 DUOX2 PSCA
Column: 41586_2024_7113_MOESM4_ESM.xlsx-Table_6-Supplementary_Table_6_KRAS_signature_genes_derived_in_this_study

Genes (1123): PATJ LIMCH1 AKR1C3 DAD1 ARAP1 TIMP1 BNIP3 TMEM45B LGALS1 BAIAP2L1 SEPTIN11 NECAB3 RAB32 PHLDA2 IGFBP6 CXCL16 NUCB2 NUCLEOLIN SULT2B1 SKAP2 PSMB9 CXCL8 CCT2 N4BP1 ZNF106 CHLSN SLC25A36 ZDHHC9 COTL1 CCT6A MET REEP5 PHACTR3 S100A2 PTMA NFKBIZ LAMC2 RGCC KCNJ15 IGFBP7 CLDN10 FILIP1 LTF PCSK1N OGT CCDC141 MRPS33 MUC1 SPINT1 GADD45A MYL9 SNRPD1 ASPH CCT3 MAGI1 SEC61A1 RAB5IF IL34 NDUFA11 TREM1 SHMT2 RCOR1 CST6 PLAGL1 XPR1 PNKD ROR1 ARPC2 HDLBP TPPP3 POLR2H PHACTR2 TMEM14C HSPA8 PRR13 PRDX6 TMEM245 SLC22A3 SEMA3C HSPB1 RANBP17 TXNDC17 PLEKHA1 RTN3 PLPP5 NUPR1 CRABP2 MICAL2 PFKP YIF1A TARS1 SOX4 CXCL14 HSPD1 TXNRD1 TPM2 SLC22A31 CFB PSME1 SUCO ARL1 CYBRD1 N4BP2L2 TMEM141 IER3 SBDS DENND3 DNAJB11 ASS1 BCAM MUC5B RPL21 NR4A2 FTL CYP4B1 HSPA5 PXMP4 FAM174B KRT4 PID1 WSB1 SLCO2A1 TGFBR2 DESI2 CACNA2D2 S100A16 UFC1 RRBP1 ARHGEF1 SAT2 ALDOA SEMA5A HLA-B RAB31 SSBP1 PLAAT4 ABCC3 CARHSP1 SLC1A5 ITGA3 PDZD11 UBC TFF3 FASN FKBP2 GAS6 NPDC1 SNX9 MRPS23 FTH1 WNK1 BEX3 IDI1 ARRDC3 CD302 NOD1 RPL18 LAMB3 CNN3 P3H2 ENO1 GJA1 B3GNT7 CCT5 UBD SELENBP1 SEZ6L2 DSG2 LARP4B SPRYD7 NEDD4L MTHFD2 CLDN4 EIF1 LAGE3 PAPSS2 YDJC SPCS2 PDCD4 ITPRID2 FAM177A1 KHDRBS2 AKR1C1 DNAJB1 TMEM45A FBL HSD17B6 SNX5 CXCL1 ANGPTL4 CTSC ST3GAL5 GNAQ CYB5A PARD6B BRD2 CHI3L1 JPT1 NPM1 RASGRF1 MANF APOC1 MYO9A PDE4D S100A9 GRAMD2A NUP58 LYPLA1 H1-0 SSR2 TSPAN8 CANX PLLP CCL20 SNX25 SFTPA1 RPS26 RPL13A ATP11A DHRS3 PTGR1 CHPF RHEB TNNC1 GORASP2 IGF2BP2 RPS5 PNISR SULT1A1 RASSF7 C12orf75 FOSL1 HSDL2 PON3 CNTROB PHLDA1 SELENOP TMEM123 S100A14 SLC50A1 MT1F NENF DSP EPCAM MYO1C ASNS SELENOH TMEM167A RPL39 UGDH ABLIM1 SPTBN1 PCYOX1 CLDN3 SRD5A3 RPLP0 PPL PAFAH1B3 HERPUD1 ARHGAP44 PDZK1IP1 STEAP1 CRELD2 KDELR3 TSTD1 GSTA4 CLDN2 BMP1 ALDH3B1 FDPS ZBTB16 DEPP1 RAMP1 SCAPER EDEM1 PDLIM2 ANP32E MBNL1 HPRT1 ANAPC11 TUBA1C PTTG1IP CFLAR TSPAN6 CLDN18 BACE2 SCD PSAP SRRM2 SYNE1 NARF TOP1 NPNT MLEC H1-2 HIPK2 CFL1 NHP2 UQCR10 RPS29 JUN TMOD3 AMIGO2 AZGP1 SERINC5 CRIP2 EDN1 GPX2 UCP2 RPL15 RASD1 CMTM3 PRELID1 BRIX1 NDNF CXCL3 SRI CALR MDH2 GRN PGD PEAK1 BZW1 C16orf89 LIMD1 MRPL51 ICAM1 MYO5C MIEN1 SLPI UQCC2 GPRC5A DNAJC3 APP CCND1 CAV2 DOCK4 GNPTAB SPINK1 ERRFI1 BMP2 SYT8 TNFRSF12A ATP2C2 SHROOM3 CDKN1A SPAG9 SNX1 BCAP31 ANK3 NINJ2 GGA2 GLUD1 SFTPC IL32 ENOSF1 TGFBI ANXA1 UPP1 VAMP2 PKM PMAIP1 ARHGEF26 NBEAL1 GNL3 AKR1C2 DAPK2 TMED3 RNASE1 ST6GALNAC1 DNAJB9 DKK1 PRSS22 DPYSL3 CTSA DMKN YWHAB RPN2 CADM1 RAC1 HTATSF1 FAM184A TGM2 KRTCAP3 RPL17 CEACAM5 MIF PPP1R14B CYBA PLSCR1 ENAH ELAPOR1 ABCA3 S100A11 RRAD MSN ARF4 ZNF217 PEG10 ZNF385B ESYT3 CGNL1 UPK3B UCK2 SECISBP2L DDX17 C1orf116 GUCD1 SLC16A7 GAB1 LPGAT1 JUND DDIT4 CDKN2A KCNN4 SERPINA1 IL18 EID1 FAM162A MUC4 RBMS2 RTKN2 LAMB2 TBC1D2 LDHB PKDCC MAP1LC3A SLC39A6 NTM ATF3 LY6E DNAJC2 F11R MRPL54 LAMA3 SESTD1 PFN2 OCLN BHLHE40 TMEM63B ATP5F1D C5orf24 OSTC DSTN PON2 RGS10 MBIP PPIB PLEKHJ1 H3-3A NKX2-1 SLCO3A1 YPEL3 IL6R NFIC WIF1 RPS2 EVA1A MUC20 ADIRF SPTAN1 CPM POLR2L ANOS1 FABP5 PNPLA2 F3 TMSB10 RABGAP1L ABCA1 MEGF9 CX3CL1 PCDH9 HNRNPC SOD3 KRTCAP2 NEDD9 APOH TMED10 HCFC1R1 RPS7 MYL12B DNM2 USP34 RPL23A ANXA2 RAN MMAB TMEM160 SUB1 G0S2 RNF213 DEFB1 MRPL14 PERP TWF1 ESAM RNF5 ADAM15 NECTIN4 KLF13 PLTP INHBB S100P TACSTD2 HSD17B4 MRPL24 KRT10 TPI1 OS9 YWHAZ SLC25A37 C14orf132 HLA-DRB5 HLA-DQA2 UNC13B CNOT8 TMEM92 IDH1 MGST1 FXYD5 RRAS ITGB2 CALM1 CD44 RPS16 RNF144B HOPX BBLN PFDN2 AQP5 SUSD2 WWC3 CXCL17 KIAA0408 NSUN2 TMEM59 ATP8A1 MYADM PPP2R5A GPM6A SLC34A2 PABPC1 DDIT3 PROS1 VSTM2L SPDEF CEBPB AK1 MID1IP1 KLF6 QSOX1 AFDN IFITM1 LMO7 CAV1 BTG3 KPNB1 ATP5MC2 ECE1 MMP7 RPS20 FAM3C SMIM22 CST3 PYCR1 CAPN13 VIM CHCHD10 NDUFC2 CLIC3 SERPINB1 TSPAN13 CCN2 FHL2 NIBAN2 SNX22 RCAN1 RBX1 ADRB2 RND3 MYL6 CSTB AQP1 AGR2 RNF145 COX6B1 SDCCAG8 NFATC3 ACOXL YBX3 PRMT1 ZNF581 PTPN1 COXFA4L3 FARP1 RNASEK MYO1B PAICS SYNGR2 MRPL36 KLHL24 HLA-F PRSS23 SCGB3A1 PSMB3 ABCA7 PGM2L1 NANS KIF1C ANXA3 ZC3H12A STT3A TMPRSS4 PRPF8 SFTPA2 WWTR1 RPL28 LAD1 ARHGEF2 GADD45G TINAGL1 EDN2 OCIAD2 SRPRA CRIP1 PRKCZ ACTR3 FADS1 DST ITGA2 MAFF ADH1C TACC1 EMP2 FXYD3 LAMA5 SH3BGRL3 KRT18 TOB2 NRP2 LDHA PEBP1 CAPN8 SHROOM4 VAMP8 HPGD DPYSL2 EEF1B2 ARHGDIB TIMM17A FLNA CFL2 OTULINL RPL26 STARD13 MRPL3 AQP3 RPS17 SCAI NCKAP5 ZBED11 PIGT SCGB3A2 TMEM125 RHOBTB2 CP STARD3NL NAP1L1 RFTN1 SQLE SERTAD1 H2AZ1 ZBTB20 KDELR1 SFN PTTG1 TAGLN2 ARF1 EPRS1 RPL13 ISOC2 GCHFR HIRIP3 LMAN1 OSBPL9 SYNE2 ARPC3 CALU AGAP3 CIRBP IRX2 SOX9 PPP1R14C SLC44A4 VGLL1 SLC2A3 IRX3 LAMP3 ENTREP1 CD55 GCLC SRSF5 RPL27 ELF3 CRYAB COL8A1 ST14 NECAB1 SSR1 GALNT5 POP7 TXN TMEM258 WASF3 H3-3B PDZD2 DAPK1 PRDX4 LDOC1 HSP90AA1 FGGY GADD45B HNMT MICOS10 RHOC TMT1A AGR3 METAP2 LNX2 NQO1 KLK6 CHID1 SLC39A8 IL20RA RAB14 SEC61G CFH GFPT1 ZYX ACADL RFC1 DUSP6 ACTG1 MAGI3 DKK3 DYNLL1 RGS16 EPAS1 ITGB6 NAMPT ADGRF5 C19orf33 ABHD2 CRLF1 TMPRSS2 CH25H GSN SLC39A4 KDELR2 PDLIM4 AQP4 KRT17 BLOC1S1 KRT19 LRPAP1 RAB5B EGFR FOXA2 PMM1 LRRC36 FN1 GANC ZFP36L2 HAX1 JUNB HPCAL1 GLS PMEPA1 ID3 C5 VEPH1 NT5E P4HB SNRPD2 GOLGA8B C1orf21 ITGB1 SORL1 BAX VPS28 MRPS21 NDST1 XBP1 PDIA3 WWC2 PLAUR RPS12 FAM114A1 GPI TMEM87A MYH14 TKT ALDH1A1 ADSS2 PLPP2 RAB1A CLIC5 SLC35B1 SPCS1 TGFB1 LCN2 COA4 MGP PIGR CDC42EP1 RDX SERINC2 SGK1 PIP5K1B FLRT3 DUSP1 RPS10 TSPAN4 EFNA1 PER1 SPRING1 ALPL TXNDC11 PDLIM5 TESC TALDO1 CLCF1 SLC19A1 COL4A4 CDKL5 RPL41 SLC25A5 DDOST GABARAP ADH5 ARMC10 SDCBP SSR4 FRMD4B CKAP4 GOLM1 SPINT2 HM13 TFPI EGLN2 HMGB3 HSP90B1 CTSD TNFRSF21 GSTA1 CD2AP ALS2CL RAB11FIP1 PDPN P4HA1 PTPRF CYP51A1 NME4 LPCAT1 BAG3 CEACAM6 CTSE ANKRD37 WFDC2 CD24 STARD7 FERMT2 PDIA4 AKR1B10 C4BPA CPD CD46 H2AC6 COL1A1 SEMA3B ECH1 RHOB DUSP5 RAD21 NEBL HMGN3 ODC1 UBTD1 DUOXA1 TAPBP LITAF C11orf96 ITGB4 EIF4A3 ZRANB2 PDIA6 C3 HILPDA CYCS SLC3A2 TM4SF1 DUSP23 EHF ACTN4 NDUFA13 TNS1 HSP90AB1 YIPF2 ILK ATP13A4 CALCOCO1 CD74 ERO1A EPS8L2 GNB2 CLU THBS1 PTGES TMED9 NICOL1 MS4A15 RND1 MIDN MPZL2 GAPDH QKI TNS3 RPS4Y1 CELF2 RHOV PDCD6 C1orf198 IFI27 SLC39A7 BCAS1 PLIN3 SLC2A1 CLNS1A SULT1A2 PHACTR1 AGER TFF1 GCLM TMEM14B SPSB1 GDF15 FKBP4 MAP1B MYDGF SSR3 BZW2 CD82 ADGRF1 TYMP TPM1 FZD5 ADAM9 RPS14 HLA-DRB1 PALLD HHIP TSPAN1 STMN1 QDPR AHCYL2 IRF2BP2 AREG C1orf167 SLC16A3 STAT3 CD47 MKNK2 TMSB4X LRRK2 GNG5 TENT5B LRRC59 RPS18 TAOK2 EEF1A1 CHCHD2 IGFBP2 G6PD CTSB RNPC3 ADGRD1 COMMD2 DHCR24 PLOD2 CYB561 FAM20A SLC25A39 PGK1 PLAU TOM1L2 RCN1 SFTPB HP WFS1 BANK1 CCNL2 DAP PDLIM7 RPS28 EPB41L5 TMEM165 CA2 HERC1 GLCCI1 NTN4 COX8A ISYNA1 ATP1A1 CALD1 TFPI2 CHP1 FGFR2 TCIM HMGA1 MARCKSL1 NHSL1 MLPH GALNT3 SCGB1A1 STRAP CARMIL1 TMEM14A CIB1 ANKRD29 CAVIN2 KRT8 MTDH SEM1 LMAN2 SLC38A2 PLXNA2 AKAP13 LGALS3BP TOMM20 FOLR1 CAVIN1 PLA2G1B MMP28 MDK CLIC1 MEST PRKAB1 ATP5MC1 PRDX5 MAOA NAA38 OLFML3 ABRACL ERGIC3 TNFSF10 GGTLC1 TMEM41B NFIX PDK4 MTPN ATOH8 PIAS1 CSNK2B EEF1G SMARCA5 PARP14 DLC1 ARHGAP31 HYOU1 IFT57 BSG DSC2 AHNAK TENT5A SRPK1 EPS8 CYP3A5 DHRS7 TMED2 LSR DBI ITGAV USP54 IGFBP3 GSAP MARCKS AKR1B1 HES1 DUOX1 EIF4EBP1 GGT5 SREBF2 TACC2 SCEL CD9 SPINK5 PLS3 NSA2 LMO3 GGT1 ATP2A2 BIK DRAM1 MT-CO2 UQCRB NCOR2 CAT MACF1 HMGCS1 SDF2L1 TRIM2 SRSF9 STEAP4 TNC SFTPD CLIC2 UTRN ERG28 B2M TAX1BP1 RPN1 CTSL
Column: 41586_2024_7113_MOESM4_ESM.xlsx-Table_7-Supplementary_Table_7_Differentially_expressed_genes_between_human_KACs_and_other_AICs

Genes (694): ECE1 RPS21 YBX3 DNAJC2 FTH1 PGM2L1 SFN ASPH CACYBP PHACTR3 AGR2 OLFML3 TM4SF1 HSBP1 TCIM UBC SNRPE NICOL1 RAC1 ANXA1 METTL26 TNFRSF12A EIF3H RPL28 HSPA8 SSR4 SSR2 PYCR1 C5 PDZD11 IGF2BP2 ERRFI1 CALD1 CFB LDOC1 RPS14 TARS1 ASS1 PPP1R14B MYDGF RAB13 FHL2 P4HA1 RGS10 FBXO32 ARF4 MRPL36 CTSB RBM8A SH3BGRL3 LSM2 HSPE1 CCND1 EDN2 NPM1 G0S2 H2AC6 CISD2 S100A11 PHLDA1 SHMT2 GSN PCSK1N ISOC2 CCT4 DSP MPZL2 RPL23A EIF3F BIRC3 TOMM22 PDLIM5 C16orf89 SPINK1 ELF3 LSR HLA-DPA1 CKAP4 CORO1B CHI3L1 YDJC SRI TMEM92 EIF3K LAMC2 RPS9 MRPL3 KCNN4 RRAD HLA-DRA CLDN2 TNC PAICS COL1A1 PDLIM7 PSMA7 PFDN4 TGFB1 RPS5 RPL22 PDK4 ATP5F1B RND3 TMED3 RPL7A CDC42EP1 PDIA4 BTF3 RPS2 HSP90B1 DYNLL1 RPL10 PLPP2 ARF5 SLC3A2 TMED2 FXYD5 PAFAH1B3 NME2 MRPL24 STMP1 CMBL RPL30 UPP1 PTTG1IP PDCD6 ADGRF1 IDH1 SYNGR2 SMIM22 LGALS3BP CTSA FAM114A1 CCT2 AP1S1 NAMPT CDKN1A NME4 SLC25A39 RAB34 AKR1B1 MT2A GOLM1 PMAIP1 MIF TXN KHDRBS1 WFDC2 MMP24OS TMED9 HLA-DQA1 NUCB2 SLC39A4 SLC39A7 SDF2L1 PFDN2 PDIA3 BCAS1 PON2 EPCAM RPL36A LY6E NUCLEOLIN SYTL2 CHCHD2 PDLIM4 ACTR3 ALDOA MUC20 PGD RPL36 TMEM258 FIBP HNRNPA1 BIK CEACAM5 BNIP3 NDUFB4 CLDN10 DDIT4 VASP OSTC TKT KRTCAP2 PLAAT3 ANGPTL4 HPGD EIF3I MDH2 BHLHE40 RPL22L1 KRT19 SNRPC MARCKS IGFBP2 YIPF2 GAPDH SLC16A3 FAU AZGP1 TMSB10 MRPS23 LSM7 SLC25A5 MPG PLAUR PMEPA1 CP CFH ODC1 MT-ATP6 CYBA ASNS H1-2 RPS7 PSAP SUB1 MIDN CCDC85B STRAP PPIB BACE2 NDUFA6 KRT8 MT-CO2 PRSS22 PLIN3 RHOC SERBP1 NT5E ST6GALNAC1 GDF15 RPS3A HMGN1 SOX9 S100A2 ILF2 CXCL3 STEAP1 AKR1C2 BZW1 AHCY TAGLN2 RPLP0 CLNS1A RPL18 SERTAD1 CKLF MIEN1 JPT1 GPX2 HAX1 CRIP2 MEST HMGA1 LTF ERGIC3 ATP5MC3 SPDEF DUSP5 HSP90AB1 ITGA2 HYOU1 GRN SOX4 ALG3 LSM8 MAP1B HLA-DRB5 CX3CL1 TPI1 PDZK1IP1 SNRPF SLC16A7 AGR3 C1S CLU RPL7 P4HB NDUFS6 RPS11 RPS8 GCLM THBS1 CCL2 KRT17 BRD2 DDIT3 PDIA6 ADD3 RPS27A SQSTM1 MRPS33 TMEM14A ANKRD37 CTSD EEF1B2 PTGES EDN1 FAM3C MCTS1 HSPB1 CUTA CPD S100P CLDN3 SSBP1 RPLP2 TNFSF10 SERPINA1 IGFBP6 CXCL8 AKR1C3 TFF1 CEBPB RPL12 CST3 JUNB UFC1 TRIM2 STEAP3 MRPS34 CLIC1 AKR1C1 DHRS7 IGFBP3 ITGAV PKM MGP CHID1 PIGT HILPDA PPIA ANAPC11 RPS6 KRT18 RPL29 EIF3E RAN BANF1 CAPN8 UBE2I ADH1C SLC2A1 SEM1 FKBP2 ARPC3 LITAF TUBB SINHCAF TTC3 NSMCE1 DNAJB11 CRELD2 CYP3A5 GUK1 HSPD1 RPL14 SRSF9 TMEM14B SLC50A1 GPX4 SPINT2 H2BC12 HDLBP MDK UCP2 POP7 KDELR2 ENO1 TIMP1 PLAU HM13 TXNRD1 TSPAN1 YWHAZ RPS25 BAX PLSCR1 ADAM15 S100A16 DPYSL3 SELENOH TMEM45A CDKN2A MANF SRD5A3 BUD23 RPL35A HLA-DQA2 LDHB PABPC1 AQP3 LMAN1 PFKP DEFB1 GALNT3 CMTM3 SEZ6L2 VGLL1 VSTM2L APRT EXOSC5 CIB1 RPL10A GPI LMAN2 COTL1 NDUFS5 TMEM45B KDELR1 PFN1 RPS3 MZT2A SSR3 CBX3 MARCKSL1 EPRS1 SLC44A4 ALDH1A1 MAFF FAM162A TWF1 RPL39 HP PDAP1 CRABP2 AADAC MRPS12 TMEM14C CCT6A CHLSN MT1E GCLC TUBA1C MT1X ZNF581 RHOB BSG EIF4A3 ACTG1 FN1 RACK1 AREG IGBP1 HSPA5 PRR13 PTGR1 ITGB2 HNRNPC TSPAN8 COPS6 GSTK1 SORL1 SEC61G ZYX RPL15 CTSE ATP6V0B CLDN4 NEK6 LAD1 PLOD2 TGM2 MUC4 IER3 FTL RPL5 LDAF1 HIPK2 PCBP2 AKR1A1 SPATS2L KRTCAP3 MET G6PD HNMT PERP NACA H2AZ1 NAP1L1 LRRC59 CD2AP RPL19 PFN2 TPM1 DAP RPL23 CCT5 COA4 C12orf75 TMED10 MGST1 CARHSP1 GGT5 RTRAF TPM2 ADSS2 RPL38 SNX9 QSOX1 COX6B1 TSPO SPCS1 UGDH PSMB3 PTTG1 AQP5 SLC1A5 IGFBP4 DNPH1 SNRPD1 ATP5MC2 TRMT112 TFPI2 SEMA3C CTSC SUMO2 NARF ERO1A IMPDH2 HSP90AA1 RAMP1 DDOST RCN1 CXCL14 LCN2 ARF1 RPL37 YWHAB DRAP1 COX8A COXFA4L3 TAX1BP1 RASD1 RPN2 ADAM9 HERPUD1 OCIAD2 NPDC1 BZW2 ATF3 MTHFD2 TFF3 TSPAN6 EIF1 PGK1 TMEM167A RPL41 RPL37A JTB EMP3 ELOB CD74 MEA1 BBLN SLC35B1 YIF1A RPL18A AKR1B10 RPSA PRMT1 ARMC10 EIF6 ABRACL MGST2 PGLS CHCHD10 CYCS FBL CFL1 SERINC2 CANX PTMA PLTP RPL8 RAB5IF DEPP1 PRELID1 ENAH HPRT1 RPS19 SNU13 H3-3B UBD DNAJC3 ZNHIT1 TGFBI ZFP36L2 NQO1 TNFRSF21 MMP7 KRT10 HMGB3 GFPT1 HLA-DQB1 PARP1 HTATSF1 ATP2A2 RHEB AMIGO2 H3-3A SLCO2A1 LDHA C1R CCL20 DKK1 CXCL1 RPL31 NHP2 PGC STT3A RBIS RPLP1 H1-0 SLC38A2 ANP32B RPS18 RHOV HES1 TXNDC17 INHBB HLA-A TALDO1 TESC STMN1 DGUOK CALU UQCRH FOSL1 KLK6 LGALS4 CDH3 RPL27 POLR2H CCNI ATP5MC1 MRPL51 RPS27L RPL13 TOMM20 ISYNA1 DKK3 MUC5B MTPN PPP2R1A CHMP2A SRPK1 ZNRD2 DAD1 MT1F KPNB1 LAGE3 TSEN34 CLDN1 RPL13A EIF4EBP1 ARHGDIB CHPF PRSS23 CSTB PRDX4 GNB2 HIGD2A KDELR3 RPS16 PHLDA2 CD82 RPS4X RPL32 NENF IFNGR2 PLPP5 FKBP4 DUSP23 PSMA5 NANS ARL1 CRLF1 DNTTIP1 CLCF1 TRAF4 CD63 MLEC HLA-DRB1 MMADHC CALR TREM1 CCT3 ABCC3 GADD45A TMEM123 SNRPD2 UQCC2
Column: 41586_2024_7113_MOESM4_ESM.xlsx-Table_8-Supplementary_Table_8_Differentially_expressed_genes_between_human_KACs_and_other_alveolar_cells

Paper: PMC10954546
